Paper: PMC8430584
Source: Rummagene, which extracts columns of genes from supplementary tables. Genes are given as human symbols even where the study used another organism, and not in the table's order.

Column: cancers-13-04381.nxml--Gene
Caption: Gene-specific primer sequences, amplicon length, cloned reference sequences, and TaqMan probes are listed in **Table 2**  Primer pairs and length of PCR amplicons for genes listed in the first column. The plasmid names of cloned standards are listed in the last columnBIRC5KRT20LASP1OP18UPK1ALuciferase18S rRNA
Genes (5): LASP1, UPK1A, KRT20, STMN1, BIRC5
